Gene lists read by software from the paper's tables and supplementary files (Rummagene). Names were converted to human gene symbols, whatever the organism studied; row order is not kept.

Genes (517): OAZ3 PLRG1 TRIM22 AFTPH CRADD MPEG1 SNCB SERTAD2 CD53 GSTA2 JMJD1C TIGD2 LMTK3 OMP GBP5 SIPA1L2 SPRR1B SCAMP3 TOP3B CCDC102B TAC3 CXCL8 HNF4G SCAMP5 ERGIC1 ATAD3C EML1 SERINC2 CTNNAL1 GEMIN6 TYRP1 LRRC39 OR3A2 DCAF15 ADGRL3 LTB4R PIK3R2 MPHOSPH6 GLRX2 GJD3 PELI3 STEAP1B LRG1 KIF26A CPAMD8 EIF4H LY6G6C ADAMTS7 CTSV TAS2R43 DDX39B CASC3 TMEM176A ACTBL2 CCL20 SLC35B3 SP9 GSTM2 STX1A CD37 PHAX SLC1A3 AVIL BIRC5 DRAXIN GJC1 GOLGA7B IRF4 PLXND1 RIT1 SDS MGA SEMA3C LAMC2 TNFRSF4 RGS1 ERICH2 C6orf163 MYO15B NFKBID MORN3 TMT1B RSPO3 VSX1 LAIR2 NRIP3 MS4A3 OR51A7 FCAR TRAPPC13 SPIRE1 PAQR5 OBI1 USP22 DYTN KLHDC7B NKX2-4 COL12A1 DLEC1 NELL2 DIPK1A CSF1R PTGS1 SYT8 TM4SF19 AMPD3 CD83 SIRPG MORC3 IFITM10 TM6SF1 MTUS1 IFITM3 MTCL3 NAT14 NXPE3 CCR2 COMMD8 MCEMP1 SPHK1 ZBTB17 CELA2B SUGT1 KRTAP19-8 PCDHGB4 CASP8 FBXL4 LILRB4 PTPRE HOXB13 PIK3R6 DNAJA4 YPEL3 ACOT4 LCTL CTSF PGGT1B ASS1 CTSG SEMA3G ABHD14B FAM78A KCNN4 GALNT6 ARMC9 ZNF474 PDGFRL TEAD4 HIF1A PLD3 TNFAIP6 BPGM APOL1 OTUD4 BMP7 TTYH3 CHERP TNNI2 IL1RN SLC9A9 SRMS UBTD2 PRR7 BCL2L1 GCFC2 SEL1L3 ACE ATG4C RNF208 UPF2 TEF GOLGA7 CHD3 NFKBIA UBQLN3 SLC46A1 LBHD1 SMCO3 SPATA18 TELO2 TGFBR3L VILL C11orf96 MSC AGPAT4 FGF4 OR4S1 BTBD6 DOCK8 MAP3K12 GPR65 TOMM20L KYNU CD86 DEFB132 MTIF2 PPARGC1A PIGT PCDHGC4 POLR2D RNF180 STRN3 MFAP4 SLC6A17 ANKRD22 LILRA4 IL26 CIDEB MTMR4 ZBTB2 CD163 H2AC6 SORL1 STARD4 ACOT13 RAPGEF2 SHTN1 IL21R CCL23 ZNF358 TANK TCEA3 NFKBIZ NKG7 COPZ1 RIMS2 TRIP11 GSTA4 LYG1 CEP162 EFR3B PLEKHG2 ECHDC1 NUMBL RBM24 COMMD10 TNFRSF10C RBBP8NL CARD16 CNBP DNAJC13 RIN2 OLIG1 DYNLT5 CWC27 JAKMIP2 RCBTB2 SLCO3A1 GIMAP8 TRAF6 SSTR3 PGPEP1L IGFL1 SERPINB2 PTCRA SH2D4A DAGLA TMEM14C TERT ISOC1 DDR1 EMC2 SLC22A16 UBE2C ORC4 SPINK1 MMP19 SMAD3 MYOZ1 ZNF534 PRKCH PPP1R14A TSC22D2 NECAB3 MAPK8IP3 CCM2 FOLR1 MEST KANK4 ITGA7 FSCN1 BTN3A2 GPR18 BTBD3 PARP10 NFAM1 ZFAND6 CD14 UBE3D FBXO21 PPP1R10 CLIC5 DIXDC1 PMF1-BGLAP SMNDC1 PAIP1 DZANK1 CATSPER3 ACKR3 ZNF768 NTN3 C1orf216 MSANTD3 H2BC5 NR2F2 AP5M1 ICAM5 FAM53C CXCL10 ARHGAP27 FFAR2 PRR16 DGCR6L GPX5 TAF4 LRCOL1 REM2 HDAC10 CRACR2B CMC2 LAG3 OAS3 SART3 XYLT2 PTGES SCCPDH EEF1A2 GPNMB HS3ST3B1 ARHGAP15 LIN7A HAL KLHL30 IL17RA PRDM10 MT1F RAB40B MMP2 AK5 MCCC1 MIB1 POU2AF2 ANPEP RGS9 SYT17 THRA ZBTB14 CLIC6 AKNAD1 H3C8 TAAR2 H4C9 SPSB2 H4C3 SYNGR1 ALDH1A1 LYRM9 C1QTNF4 WNT1 CMTM2 MIDN NCOA4 ABCC2 LAMB2 TXLNB RASAL3 FAM3B S100A5 NPL TCN1 CLEC4D CCDC137 PODNL1 HAVCR2 GRID2 LCE1C C2orf81 NR1H3 NACC2 PARP12 RNF19A GINS2 CCL24 FZD2 MLKL TTC14 CNN1 TATDN1 REP15 RPGRIP1 CD300E TIE1 ANXA6 GALR2 NSUN5 PLA2G2F SGPP1 SERPINE1 C7 LRRC8C TXNRD3 TRANK1 SOCS1 HIC1 SHFL SLC18A2 ARMC1 BARD1 KCNJ5 TMEM138 NDUFB9 SOX8 FGL2 EIF3F TREX1 YARS1 EGFL7 FLT1 MARCHF1 RRH RAB44 POPDC1 RYR1 TMEM37 ATP6V0D2 PRCP MED6 RCAN1 CRIP1 POLR3B P4HA2 ESPL1 H3C4 IER2 CCL22 ZNRD2 AEN CD38 GNPTG UBASH3B HLX FOXO6 ADD3 SLC35G2 MRPL21 CARF DHCR24 SCG5 NKX2-5 ADORA3 CTRB2 BRICD5 ELOVL4 FAIM SIPA1 GPC1 NEDD9 CLDN7 AZU1 GNPTAB IQCK OSBPL3 G6PC3 HPR BCL3 IGSF9 ANXA1 DDX19B SYT3 SERPINB10 INA ANKRD45 GPX8 ATP1B1 SCARB1 HEG1 AHSG ZNF521 PPIL2 DOK4 TRPC6 PKIG KMO FSHB LSM14B HYLS1 GBP2 PPP2CB ITGAL ZFP1 FAM20A MOB3A TMEM265 MEIOB STAMBP THBS3 CD79A AZGP1 RGS19 MGST1 H3C2 NFKB1 MS4A7 EMP1 PRDM1 YWHAE RACGAP1 ARHGAP11B TMEM38A AHCYL1 RBM8A KRT7 ARC IGLL1 TLE5 PLEK2 MCMBP
Column: SMTD-9-e01728-s010.xlsx-Sheet1-Feature

Genes (145): RPGRIP1 TRANK1 AK5 MT1F RASAL3 CLIC6 UBE3D MYO15B IGLL1 SYT17 CCM2 SERTAD2 TRIM22 APOL1 IGSF9 ARMC1 THBS3 MCCC1 CASP8 SPATA18 GIMAP8 DDX39B NKX2-5 C1orf216 SYT3 RGS9 DIXDC1 GPR65 MIB1 SLC46A1 TOP3B ANXA6 AZGP1 PCDHGB4 CWC27 TTC14 RGS1 SERPINE1 MTUS1 HIC1 SMAD3 PRR7 PPP1R14A DDR1 RIT1 PELI3 WNT1 TANK DOCK8 PHAX DDX19B SPINK1 ATG4C TREX1 PAIP1 C6orf163 RNF208 CD86 ORC4 ATAD3C CATSPER3 TM6SF1 H2BC5 TNFRSF10C SYNGR1 FFAR2 MAP3K12 IL26 SLC6A17 ALDH1A1 CD53 YWHAE MTCL3 MTMR4 RNF19A MFAP4 TOMM20L TAC3 EMP1 NR2F2 CD14 IFITM10 FBXL4 TLE5 ZNF474 ANPEP CHERP ERGIC1 SP9 COPZ1 TNFAIP6 MS4A7 IFITM3 CSF1R GPX8 CD37 FLT1 TMT1B TM4SF19 MPHOSPH6 SERINC2 CLDN7 LAMB2 HLX BTBD6 DRAXIN LRCOL1 SIRPG SCG5 PRCP BTBD3 FAIM NEDD9 PGGT1B PLEKHG2 MEIOB CMC2 MRPL21 KLHL30 ABHD14B ZBTB2 OBI1 SLC35G2 PARP10 ANKRD22 TATDN1 POLR2D TRPC6 LIN7A RBM24 PDGFRL BTN3A2 ABCC2 ANXA1 PLEK2 CARD16 NAT14 ECHDC1 YPEL3 GLRX2 DOK4 TMEM176A LBHD1 SIPA1L2 PTGES
Column: SMTD-9-e01728-s002.xlsx-Methylation-Feature_expression; SMTD-9-e01728-s002.xlsx-Methylation-Feature_methylation

Genes (225): CTNNAL1 PRDM1 FOLR1 ISOC1 SPIRE1 RCBTB2 MEST EGFL7 RGS19 CTSF CRIP1 RIN2 ARC REM2 IRF4 GBP5 UBASH3B LYRM9 DYTN CD38 HPR RGS1 SLCO3A1 SLC46A1 ACE ACOT4 H2AC6 TRAF6 ARMC9 TXNRD3 CPAMD8 STAMBP LCE1C OLIG1 SIPA1 SLC22A16 GJC1 NR1H3 PMF1-BGLAP NSUN5 FSCN1 NCOA4 LYG1 C1QTNF4 LAMC2 OAS3 SORL1 RBM8A OAZ3 LILRA4 SPSB2 CD83 MGST1 ZBTB17 HDAC10 ZFP1 SCARB1 NFKBIA AFTPH TAF4 TM4SF19 SOX8 CHD3 DNAJA4 FBXO21 LRG1 BCL2L1 RAB40B KCNN4 MSC FAM53C INA SNCB BRICD5 MORN3 MORC3 BCL3 CCL23 THRA NACC2 NUMBL FZD2 ZNF358 CD163 GEMIN6 KMO TEAD4 H3C4 JAKMIP2 LILRB4 PIK3R2 NFKB1 SART3 SEMA3C IL21R DCAF15 TNFRSF4 H3C2 PLXND1 EML1 CXCL8 DZANK1 IL1RN HAVCR2 PAQR5 H3C8 IQCK GLRX2 MCEMP1 GOLGA7 KLHL30 GBP2 FAM78A H4C3 MIDN STEAP1B MED6 KYNU CNBP MTIF2 ADD3 SDS UPF2 TMEM38A CLIC5 ARHGAP15 GOLGA7B SPHK1 IL17RA CTSV RCAN1 PRKCH HAL NFAM1 ARHGAP27 PGPEP1L PPP1R10 RBM24 RIMS2 STRN3 TTC14 NFKBID CCDC137 MCMBP ASS1 ATP1B1 BIRC5 C11orf96 AMPD3 TSC22D2 ADGRL3 PTCRA GSTA4 MMP2 RAB44 ADORA3 ZFAND6 EFR3B TMEM37 EIF3F SCCPDH ZBTB14 NXPE3 SLC1A3 FCAR TMEM14C CCL20 ICAM5 MMP19 LTB4R SMNDC1 TELO2 PPP2CB ITGAL TMEM265 TNNI2 MARCHF1 PRDM10 CARF POLR3B TRAPPC13 DGCR6L OTUD4 EMP1 EMC2 AHCYL1 G6PC3 NRIP3 GPC1 BPGM IER2 RAPGEF2 CASC3 SLC35B3 H4C9 UBTD2 GNPTAB DLEC1 CRACR2B REP15 SLC9A9 PLRG1 GJD3 NPL HIF1A GSTM2 GNPTG NECAB3 GALNT6 HNF4G SEMA3G YARS1 ZNF768 EIF4H ZNRD2 DHCR24 UBE2C CIDEB CCDC102B DAGLA LRRC39 ACTBL2 MSANTD3 TRIP11 ATP6V0D2
Column: SMTD-9-e01728-s002.xlsx-SensitiveGEX-Feature_expression; SMTD-9-e01728-s002.xlsx-SensitiveGEX-Feature_methylation

Genes (595): TNFRSF21 KCNH4 RNF26 EHD2 STUM BMP4 IFIT3 COL21A1 LTBP2 PEX5L PPP1R3G COL1A1 NUF2 CDC42BPA TMCC3 RXFP1 TNFSF15 ABCA7 BHLHE41 TRIM54 PARD3B GCLC CACNA1G TNFRSF12A LDLR H2BC6 MAP1LC3B FCAR PTPRF IRAG2 CCN3 SDC4 TROAP PHLDB2 SLC26A11 CLIC5 CDC20 FCGR1A FADS3 SGO2 HOXA10 AHR PLA2G4C TMEM54 IGFBP7 DGAT2 GABRA4 ADM AURKA TREM1 CNR1 CDK18 ME1 ADRB1 CKAP2 PRKAR2B MARCHF1 ASPM CYP1B1 VSIG2 KIF2C FOXE1 GPSM2 TMEM132A CENPE CSGALNACT1 HBEGF MLXIPL CACNA1E ECT2 RGS4 CD44 CENPA H2AC6 RND3 RELB SOCS6 OAF BASP1 TNR LPCAT2 SATB1 METRNL SGK1 CD83 IRAK2 OLFML3 KDR PLVAP ARHGEF6 SLC30A1 DUSP10 IL1R1 CLDN1 ADGRL2 CES3 OTX1 DPYSL2 OXCT2 KIF4A MX1 SNAI3 FCRLB DDIT4L RBM3 LMO7 TOP2A OPN3 EEF2K CCND3 CH25H THBS2 CCR7 ACTB NCOA2 IER3 LRP2 ZNF296 SRSF1 DMRTA2 ADPRHL1 ABCB1 HP HES6 AQP9 ENO2 N4BP3 NCF1 HES4 FCHO1 PHLDA1 SDS MATK S100A4 BMP8B KCNMB1 SSBP3 LILRB1 ALPL ODF2 RUMY2 IPCEF1 EPHB3 CCL4 IFITM10 CES1 LIF FOXP2 FBLIM1 CACNB4 MAFF CALM3 TMEM47 PLEKHG3 CREM RHEX FZD9 KNL1 CEP55 EGR1 CTSG B4GALNT3 GRHL2 NDC80 KIF20B DYSF LRRC3 KIF23 KIT RACGAP1 BCL3 LRG1 SIPA1L2 FZD2 TRHDE ATP6V0D2 JPT1 RASSF8 DEPDC1B CCL21 TECR KIF18B DLX3 CILK1 PHF1 SMTN SPAG5 MXD1 SLC9A9 H2AC13 CCNA2 EPHB2 GLDN GBP2 FOXD1 TRAPPC14 PTTG1 CCR2 DDR1 CDC25B SLC9A3 CDKN3 MEIOB AMDHD1 CXCL1 SLC41A2 CDCA3 PILRA CLSTN2 SEMA6B CEBPE RYR2 DEPDC1 PTPRU PLD4 ANLN EFNB2 PID1 TMEM71 CDCA2 EEF1A2 RAI14 POR BIRC7 SYNE3 CDH22 CLEC12A SP140 BUB1B CRELD2 CELSR3 NFIL3 SGSH H3C10 KIF14 HMCN2 NAMPT C1QTNF6 MMP15 CXCL8 MICALL2 PADI2 ADAMTSL5 PLB1 PDPN MYB TRIM58 TNFSF14 NUCB2 KMO SERTAD1 SHISAL1 CXCL3 RGL3 CD24 MAPK11 VCAN LAMC2 MAP1LC3C UBE2S GTSE1 AREG SPON1 ATP8B1 MBNL1 ACKR3 RELN TKT TMEM215 TUBA1A BIRC5 EPB41L1 MX2 NCAPH TBX3 RAB20 MT1E CEBPA MS4A4A TUBB4B H2BC7 BEST1 H4C8 TMEM150A CBARP BAIAP2 ASS1 DIO2 USH2A NPR1 CSPG4 PRKCB TNFAIP6 RASAL2 CCL3 ADAMTSL4 TPGS2 PSRC1 SYNE2 MSR1 DLGAP5 RASGEF1C CX3CR1 CDKN2C CTTN NFASC PARM1 ZNF697 CMPK2 CCNB2 PLPPR3 APBB3 CIT FSCN1 OAS2 IL1B SLC7A2 CENPF TACC3 FCGR3A FN1 HJURP TJP3 CXCL2 SNAI1 GNG12 RCAN1 PNOC MMP19 SEMA3C MXD3 TTC39B TBX15 P3H2 SAT1 ADRA1D PLK1 H3C13 PIF1 OSM ALPK2 ALDH1A2 ARAP3 KIF20A GLIS3 SLC22A4 TSPAN12 EPOR TLE1 SLC66A1 TBC1D2 RDH10 STX1A TBX2 CEBPB IGFBP3 GJA1 ADK DPYSL3 SOX12 PPP1R15A LYNX1 GPHRA DUSP8 H4C9 CELF2 SPTBN4 PRR11 APOE INKA2 THBS1 CLU KCNN3 ADAM19 TENM4 CXCL16 SOCS3 NCAPD2 KCNT1 COL12A1 TYMP ACACA OAS3 MLC1 ABCG2 IFNGR1 NAAA ADGRG3 ADCY1 PLIN2 IL4I1 HYOU1 MNDA IGFN1 HSP90B1 SAPCD2 DUSP16 COL6A1 PHGDH STEAP3 EPAS1 GPR88 SLC2A5 H2BC12 FOXM1 NRGN CYBB C5AR2 SCIN SFRP2 H2BC18 VEGFA SAMD11 BIN1 H2BC8 SPOCD1 SLC39A14 LRRC37A3 ADGRE3 PRDM8 MET CXCL12 ITGB3 TNFRSF9 TRIM59 TDO2 MEIS3 SYNPO CHIT1 SMYD3 KIF1A LRP1B CXCR5 CCL4L2 ARHGAP11A SHOX2 NEK2 STXBP1 MKI67 BHLHE40 SERPINE2 TGM2 GFI1 SEPTIN10 JUP DHRS9 HSD3B7 SYT11 RASGEF1B NIPA1 BCAM TRPM8 TPX2 EFCAB12 ZIC2 TRAF1 CCL3L3 KIF18A STING1 KCNN2 HIPK3 ITM2C SCG2 EOMES MRC1 UPP1 RHOV C3orf80 PIMREG ADAM15 IL12RB2 SHCBP1 DUSP5 BUB1 COL17A1 NQO1 RASGRP2 NPTX1 CCNB1 CADM4 FASN H2BC4 KNSTRN RAB11FIP4 HCAR2 GFRA2 H2BC5 CDC25C CREB5 NKX2-4 TRIB3 PPM1M SALL4 NFKB2 CD70 C5AR1 BORA SACK1D ESPL1 CDCA8 HCAR3 P2RY8 RSRC1 OSCAR NRP2 PLK3 NXPE3 BTN3A2 LPXN TLR7 FADS2 GPA33 ACHE GOLGA8R MYBPH ALDH1B1 TENT5A MS4A6A MLNR LOC400499 ARMC9 PDLIM4 SREBF1 TNFRSF14 SEMA3D SDSL SDF2L1 GJC1 PRR33 ZFP36L2 RCAN2 INPP4B GPR183 PDIA4 CSGALNACT2 SLAMF7 SNX30 ACADVL LPL UBE2C MT2A ROBO4 ANKRD24 ERRFI1 SAMD5 ABCC4 KIFC1 CCNF CD180 TTK BBOX1 ITGB7 ACP3 COL4A1 LOXL4 PHACTR3 CALR COL14A1 FCGBP NTHL1 LIPG SEPTIN3 DUSP1 SULF2 PDE2A H2AX TPBGL NR4A3 COL22A1 LSP1 CSF1 EREG NOS1 H2BC21 BHLHE22 PCDHB6 BCAR1 DLL4 FLT3 FGL1 IRF8 NDE1 HMMR H1-2 PAK5 ADGRA2 ADAMTS17 KPNA2 INCENP NWD1 ATF3 CCL20 CD9 RRAD SNAP91
Column: SMTD-9-e01728-s004.xlsx-Sheet1-Feature

Genes (372): SRSF1 CADM4 GTSE1 FCGR3A MSR1 TRPM8 TGM2 CCL20 PRKAR2B TRAF1 TMEM150A HES6 KIF14 PDE2A USH2A TRIM59 JUP RYR2 TUBA1A TYMP RDH10 CCNB1 LPCAT2 HMMR OSM H4C8 MX1 MARCHF1 PRDM8 CSPG4 ECT2 ME1 SLC66A1 ADM BIRC7 CREM KCNMB1 ABCB1 RBM3 SHCBP1 GPSM2 PILRA TNFAIP6 ITGB7 IL1B KIF18B SGK1 IER3 BEST1 ALPK2 ITGB3 CILK1 METRNL KIF4A EREG TJP3 NRGN DUSP1 SLC39A14 STX1A COL21A1 SLC22A4 CELSR3 EEF2K H3C13 NPR1 DLGAP5 EGR1 CXCL16 SOCS3 CELF2 CCL21 H2BC12 UBE2C HBEGF NXPE3 P3H2 SYNE3 NFKB2 RND3 H2AC6 PIF1 AREG COL14A1 TNFSF14 EPHB2 PAK5 TPGS2 TNR SGSH TOP2A FCRLB CCNB2 PID1 DEPDC1 PDIA4 ADPRHL1 EEF1A2 TTK RAB20 AURKA PHF1 ZNF697 KIF2C CEBPE ZIC2 MAP1LC3C FCGBP SLC30A1 SOCS6 NCAPH ADAMTSL4 CXCR5 IRAG2 KIF23 TMEM47 BAIAP2 STUM ASPM H2BC8 ADGRE3 CBARP PLA2G4C CDC20 ANKRD24 HYOU1 BCAR1 PLIN2 TENM4 MET CD180 SLC9A3 TNFRSF21 CNR1 CX3CR1 NRP2 SYNPO SCIN EFCAB12 ROBO4 CDK18 CDKN2C MBNL1 CSF1 HIPK3 MX2 TLR7 ARAP3 CENPF CH25H BUB1 TROAP PRKCB SACK1D PRR33 PLVAP PPP1R3G CHIT1 AQP9 GPR183 C5AR2 BORA ACTB RAB11FIP4 IPCEF1 CTTN PRR11 TRIM58 FOXE1 CEP55 ADGRL2 BMP8B CKAP2 CACNA1E TMEM132A DPYSL2 SYT11 SULF2 MICALL2 C5AR1 SERTAD1 PTPRF SMYD3 EHD2 RHEX RELN FADS2 ADAMTS17 SEMA3D ADK POR TPX2 HMCN2 CENPE SDSL C3orf80 HSP90B1 IRAK2 GBP2 LRG1 SLC26A11 CXCL3 CDCA8 TRAPPC14 MXD1 MMP19 CYBB ABCA7 MYB NUCB2 INKA2 CCND3 SDS VEGFA H2BC5 MS4A4A NDC80 SAPCD2 LILRB1 NEK2 SIPA1L2 LYNX1 HES4 CACNB4 ATP8B1 MLXIPL H4C9 CXCL8 CDKN3 ADRA1D LSP1 TBX2 KNL1 ASS1 PARM1 ACADVL S100A4 FGL1 H2BC21 KPNA2 GCLC KIF18A SPOCD1 H2BC7 ARHGAP11A HP H2AC13 SGO2 COL6A1 TPBGL H2BC18 B4GALNT3 BIRC5 LDLR ALDH1A2 CCNF CEBPB H2BC4 PNOC TMEM71 CDCA2 GPHRA DUSP8 SLC9A9 CCNA2 PTPRU CES1 RSRC1 SEMA6B TNFRSF9 APOE OAS3 SEMA3C NPTX1 TNFRSF12A FCGR1A ARMC9 DDR1 PLK3 IL4I1 MNDA LIPG IGFBP7 FBLIM1 BUB1B DGAT2 SHOX2 FLT3 IL12RB2 ACP3 FCHO1 CD24 PTTG1 H3C10 SNX30 TREM1 SCG2 CACNA1G H1-2 PDLIM4 FCAR LOC400499 BASP1 MMP15 CCR2 PLK1 COL22A1 COL4A1 MKI67 IFIT3 NCOA2 TLE1 FADS3 MT1E PPM1M CLSTN2 KCNH4 TBC1D2 CLU RCAN2 ACACA CXCL2 TMEM54 LTBP2 MAFF FOXP2 EPOR LRRC3 KIF20A TENT5A LPXN OAS2 VSIG2 IFITM10 SFRP2 ARHGEF6 MATK RGL3 BCAM MYBPH CDH22 BBOX1 BIN1 ADGRG3 NQO1 IFNGR1 OSCAR NOS1 GFI1 CMPK2 ADCY1 ATF3 EFNB2 RXFP1 RHOV INPP4B ADAMTSL5 CXCL1 HSD3B7 PDPN COL1A1 ANLN EPAS1 RELB SLAMF7 KCNT1 C1QTNF6 MEIS3 MS4A6A SP140 TNFRSF14 RASAL2
Column: SMTD-9-e01728-s006.xlsx-genes_clusters-Unnamed_0

Genes (9): IL17A IL1B IL10 CCL2 CXCL10 IL18 FGF2 IL1A MMP1
Column: SMTD-9-e01728-s007.xlsx-Sheet1-Feature

Genes (26): BTN3A1 CXCL1 LAMP3 HLA-DMA IL1B IL1R1 FCAR CX3CR1 BTN3A3 CCL21 SLAMF7 CCN3 CCL2 CXCR4 CD24 CXCL12 BTN3A2 CCR7 IL1A CCNB2 LILRB3 TREM1 CD40 CXCL16 C5AR1 CD44
Column: SMTD-9-e01728-s005.xlsx-Sheet1-Feature

Paper: PMC12716184
